Paper: PMC12419140
Gene lists read by software from the paper's tables and supplementary files (Rummagene). Names were converted to human gene symbols, whatever the organism studied; row order is not kept.

Column: nihms-2065231.nxml-Table_3-Unnamed_0
Genes (9): ERBB2 BRAF KRAS TP53 EGFR MET ROS1 STK11 ALK
